Source: Rummagene, which extracts columns of genes from supplementary tables. Genes are given as human symbols even where the study used another organism, and not in the table's order.

Genes (1438): A2M, AAK1, AAMDC, AASS, ABAT, ABCA1, ABCA2, ABCA5, ABCA7, ABCB4, ABCC3, ABCD1, ABCD2, ABCG1, ABHD2, ABHD4, ABLIM3, ABTB1, ACAN, ACBD7, ACKR1, ACKR3, ACSF2, ACSS3, ACVR2B, ADAM12, ADAM19, ADAMTS10, ADAMTS16, ADAMTS2, ADCY2, ADD3, ADGRA2, ADGRB2, ADGRB3, ADGRG1, ADGRL2, ADGRL3, ADGRL4, ADGRV1, AFF2, AFF3, AGA, AGAP2, AGBL4, AGO4, AGPAT4, AHNAK2, AJM1, AKIP1, AKR1C3, ALDH1L1, ALDH2, ALDH3B1, ALDH4A1, ALDH6A1, ALOX12, ALPK1, ALS2, AMPH, ANG, ANGPTL2, ANK3, ANKRD12, ANKRD24, ANKRD44, ANO3, ANO5, ANXA4, AP3B2, APAF1, APBA1, APH1B, APLF, APLP1, APOBEC3F, APOL6, AR, ARFGAP3, ARHGAP27, ARHGAP28, ARHGAP31, ARHGAP33, ARHGEF3, ARHGEF37, ARHGEF40, ARID4A, ARID5B, ARL15, ARL4C, ARL8A, ARMCX4, ARMH4, ARNT2, ARRDC3, ARSA, ASAP3, ATF7, ATF7IP, ATF7IP2, ATG10, ATL1, ATOSA, ATOSB, ATP10B, ATP2A3, ATP2B4, ATP2C2, ATP7A, ATRNL1, ATXN1, AUTS2, AXIN2, B3GAT1, BAIAP3, BAZ2B, BBS12, BBS9, BCAS3, BCL6, BDH2, BEAN1, BEND5, BHLHE41, BICC1, BKGD, BLTP1, BMAL1, BMF, BMP1, BMPR1B, BMPR2, BPIFB4, BRD3, BRWD3, BTBD2, BTBD8, C11orf16, C14orf132, C15orf62, C1QTNF12, C1QTNF2, C1QTNF6, C1R, C1RL, C4orf33, C5orf46, C6orf15, C8orf48, CAB39L, CABP7, CACFD1, CACNA1A, CACNA1G, CACNG6, CADM3, CALCOCO1, CALHM5, CAMK2D, CAMK2N1, CAP2, CAPN1, CAPN5, CARD11, CARD6, CARD8, CARF, CASP6, CASP9, CASTOR1, CBLB, CBLN2, CBLN3, CCDC102A, CCDC40, CCDC69, CCDC7, CCDC80, CCDC85A, CCL24, CCN4, CCNG2, CCR1, CD109, CD180, CD34, CD37, CD82, CD96, CD99, CD99L2, CDC42EP3, CDC42EP5, CDH11, CDH12, CDH6, CDK15, CDK19, CDK5R2, CDKN1C, CDKN2B, CDKN2C, CDKN2D, CDS2, CDSN, CEMIP2, CEP112, CEP126, CERS4, CFAP95, CFI, CHD3, CHD5, CHI3L1, CHI3L2, CHN1, CHRD, CHRM2, CIB2, CLDN18, CLEC2B, CLEC7A, CLIP2, CLIP3, CLSTN2, CLSTN3, CMKLR1, CMKLR2, CNIH3, CNPY4, CNTN1, CNTNAP2, CNTNAP4, CNTRL, COL11A1, COL14A1, COL20A1, COL22A1, COL2A1, COL4A4, COL4A5, COL5A1, COL5A2, COL6A3, COL9A2, COLEC12, COPG2, COPZ2, CORO2B, CPE, CPEB4, CPLANE1, CPNE2, CPQ, CPS1, CRACD, CRACDL, CRAT, CRB2, CREB3L1, CREB3L2, CREB3L4, CREBRF, CRHR1, CRISPLD1, CRLF1, CRMP1, CRPPA, CRYL1, CSGALNACT1, CSMD2, CSRNP3, CTHRC1, CTNNBIP1, CTPS2, CTSF, CTSK, CTSO, CUL7, CUX2, CX3CL1, CXXC4, CYGB, CYP26B1, CYP2S1, CYP39A1, CYS1, CYTH2, CYTL1, CYYR1, DAB1, DAB2, DBNDD1, DBP, DCBLD1, DCDC2B, DCHS1, DCLK2, DDAH2, DDR1, DDX60, DECR1, DENND11, DENND1B, DENND4C, DEPTOR, DGLUCY, DHTKD1, DIP2C, DKK3, DLEU7, DLG2, DLG3, DLL1, DMRTA1, DMTN, DMXL1, DMXL2, DNAAF8, DNAAF9, DNAH9, DNAJC22, DNAJC28, DNAJC4, DNASE2, DOCK1, DOCK11, DOK5, DOK6, DPYD, DPYSL2, DQX1, DRAXIN, DRC11, DRD1, DRD2, DSC2, DST, DTX1, DTX3, DUSP15, DUSP18, DYNC1I1, DYNC2I1, DYSF, DZIP1L, EBF1, EBF4, ECM1, EDIL3, EDN2, EFEMP2, EFHC1, EFNA2, EFNA4, EFNB3, EGF, EGR2, EHD2, EHF, EHHADH, EIF4E3, EIF4EBP2, EMX1, EMX2, EN1, ENC1, ENPP5, ENTPD8, EPHA3, EPHA4, EPHA5, EPHB2, EPHB3, EPHB6, EPHX2, EPN3, ERAP1, ERAP2, ERV3-1, ESRRG, ETNK2, ETV1, ETV6, EVA1C, EVC, EVI2A, EVI5L, EVL, EYA1, EYA2, F2RL2, F8, FAM110D, FAM114A1, FAM131B, FAM161B, FAM171A2, FAM20C, FAM222B, FAM234A, FAM76A, FANK1, FAP, FAT3, FAT4, FAXC, FBLIM1, FBLN5, FBN1, FBN2, FBXL17, FBXL20, FBXL7, FBXO32, FCGRT, FER1L6, FGD5, FGF11, FGF9, FGGY, FIG4, FIGNL2, FKBP1B, FKBP7, FLOT2, FLRT2, FMNL1, FMNL2, FMO4, FN1, FNDC3A, FOLR1, FOXF1, FOXO4, FOXP1, FOXS1, FREM2, FRK, FRMD5, FRMPD1, FRMPD4, FRS3, FSIP2, FST, FXYD6, FZD2, GAB1, GABARAPL1, GABRG2, GAL3ST4, GALC, GALNT15, GALNT16, GALNT17, GALNT5, GALNT6, GALNT7, GALNT9, GANC, GAS6, GASK1B, GBA1, GBP2, GCNT1, GIMAP2, GLI1, GLIPR2, GLMP, GLRB, GLT8D2, GM2A, GNAQ, GNG2, GNG7, GOLGB1, GPC2, GPC4, GPC6, GPER1, GPM6A, GPNMB, GPR137C, GPR153, GPR161, GPR162, GPR173, GPR55, GPRASP1, GPRC5C, GPRIN3, GPX3, GRAMD2B, GRAP, GREB1, GRID2, GRIK2, GRIP1, GSN, GSTT1, GUCY1A2, GXYLT2, GYG2, H2AC15, H6PD, HAGH, HAPLN1, HAPLN2, HAS2, HAS3, HBP1, HCFC2, HDAC11, HDAC4, HEATR5A, HECTD4, HECW2, HEPH, HERC3, HERC6, HEXB, HEXIM2, HGSNAT, HHIP, HMCN1, HMGCL, HNMT, HOMEZ, HOXA13, HOXA5, HOXB13, HOXB3, HOXB5, HOXB6, HOXC10, HOXC11, HOXC13, HOXC4, HOXC5, HOXC6, HOXC9, HOXD10, HR, HRCT1, HS1BP3, HS3ST5, HSD17B14, HSD17B3, HSF4, HTR2A, HTR2C, HTRA1, HTRA3, IDH2, IDUA, IFI16, IFI44, IFI44L, IFI6, IFIH1, IFIT1, IFIT2, IFNAR2, IFT27, IFT88, IGF2BP1, IGFBP5, IGFBP6, IGFBP7, IGFLR1, IGLON5, IGSF1, IGSF10, IKZF2, IL11RA, IL13RA1, IL17RC, IL17RD, IL2RB, IMPA2, IMPG2, INAVA, INTS6L, IQCJ, IRF2BPL, ISLR, ITGB3, ITGB4, ITGB8, ITIH4, ITK, ITM2C, JAG1, JAK3, JAKMIP2, JAM2, JARID2, JAZF1, JPH3, JUP, KALRN, KANK4, KAT2B, KBTBD3, KCNA6, KCNH8, KCNK10, KCNMA1, KCNMB4, KCNN1, KCNT2, KCTD16, KCTD18, KHDRBS3, KIAA0513, KIAA0825, KIAA1210, KIAA1549L, KIF13A, KIF13B, KIF26B, KIF3C, KIFC2, KLF12, KLF7, KLF9, KLHL14, KLHL2, KLHL22, KLHL24, KLHL26, KLHL27, KLHL4, KLHL5, KLK10, KLLN, KMT2E, KNDC1, KRABD2, KRCC1, KREMEN1, KRT14, KRT16, KRT6B, KSR2, L1CAM, LAMA2, LAMB2, LAMP2, LAT, LBH, LCA5, LCTL, LDHD, LDLRAD4, LEFTY1, LEFTY2, LEMD1, LGR4, LHPP, LHX1, LIMCH1, LIN7A, LMBR1L, LMBRD2, LMCD1, LMF1, LMO3, LMO7, LMOD1, LNP1, LNX1, LOC728392, LOX, LOXL1, LOXL2, LOXL4, LPAR5, LPP, LRIG3, LRMDA, LRP1B, LRRC17, LRRC4B, LRRK2, LRRN1, LRRTM3, LRSAM1, LSP1, LTBP1, LURAP1L, LYPD1, LYRM9, LZTS1, MACF1, MACROH2A2, MAF, MAGED2, MAGEL2, MAMDC2, MAML2, MAML3, MAN2B1, MAN2B2, MANBA, MANSC1, MAP1A, MAP1B, MAP2K6, MAP3K7CL, MARCHF2, MARF1, MATN3, MAVS, MBD5, MBNL2, MBNL3, MCF2L, MCTP1, MDGA1, MDGA2, MEF2C, MEGF9, MEIS1, MFSD1, MFSD2A, MFSD6, MGP, MICAL1, MICU3, MINDY1, MLYCD, MMD, MMP14, MMP15, MMP19, MMP9, MN1, MOSPD2, MOV10L1, MOXD1, MPDZ, MPND, MPPE1, MR1, MRC2, MSRB2, MTCL3, MTMR11, MUC15, MVB12B, MVP, MX1, MXD3, MXD4, MYCL, MYCN, MYD88, MYH11, MYO10, MYO15B, MYO6, MYO7A, MYO9A, MYOCD, MYRF, NAALAD2, NAGK, NANOS3, NAP1L2, NAP1L3, NAT16, NATD1, NAV2, NBEA, NBEAL1, NCAM1, NCAM2, NCOA1, NCOA2, NEBL, NEDD9, NELL1, NEO1, NES, NFATC4, NFE2, NFIA, NGFR, NICN1, NIPAL3, NIPSNAP3A, NKD1, NKX2-2, NKX3-2, NLGN1, NMNAT2, NMRK1, NNT, NODAL, NOS1, NOSTRIN, NOTUM, NOVA1, NOX4, NOXA1, NPB, NPFFR1, NPTXR, NPY1R, NR3C2, NRBP2, NRN1, NRP1, NSG1, NTM, NTNG2, NUAK1, NUDT18, NWD1, NYNRIN, OASL, OBSCN, OLFM2, OLFML2A, OLFML3, OMG, OPHN1, OPTN, OR4M2, OR4Q3, ORAI3, OSBP2, OSBPL10, OSBPL5, OSCAR, PABPC4L, PACS2, PAK3, PALM, PALMD, PAMR1, PANX2, PAOX, PAPLN, PAQR8, PARD3B, PARP10, PARP14, PARP9, PARVG, PAX7, PBLD, PBX1, PBXIP1, PCDH18, PCDHA1, PCDHA10, PCDHA11, PCDHA12, PCDHA13, PCDHA2, PCDHA4, PCDHA5, PCDHA6, PCDHB10, PCDHB11, PCDHB12, PCDHB13, PCDHB14, PCDHB15, PCDHB16, PCDHB4, PCDHB5, PCDHB6, PCDHB7, PCDHB8, PCDHGA10, PCDHGA4, PCDHGA5, PCDHGA6, PCDHGA8, PCDHGA9, PCDHGB1, PCDHGB2, PCDHGB3, PCDHGB5, PCDHGB7, PCDHGC3, PCDHGC5, PCMTD1, PCSK1, PCSK4, PCSK5, PCYT1B, PDCD4, PDE4B, PDE8B, PDGFB, PDGFRA, PDGFRB, PDK2, PDZD2, PECR, PELI1, PEX1, PGAP3, PGM2L1, PGPEP1, PHF11, PHF21A, PHLDA1, PHTF1, PHYH, PHYHIP, PI15, PI4K2B, PIEZO2, PIK3IP1, PIK3R1, PINK1, PIP5KL1, PITPNM3, PITX2, PJA2, PKD1L2, PKD2, PKDREJ, PKHD1, PLA2G7, PLA2R1, PLCB2, PLCD1, PLCE1, PLCH1, PLD5, PLEKHA4, PLEKHB1, PLEKHG1, PLEKHG2, PLEKHG4B, PLEKHG6, PLEKHH1, PLEKHH2, PLP1, PLPP4, PLSCR4, PLXDC2, PLXNA2, PLXNA4, PLXNB1, PLXNB3, PLXNC1, PMEPA1, PMP22, PNPLA8, PNRC1, PODNL1, POLD4, POLR3GL, POTEH, POU6F1, PPARGC1A, PPP1R1A, PPP1R21, PPP1R3B, PPP1R3D, PPP2R3A, PPP2R5B, PRAF2, PRDM1, PRH2, PRICKLE1, PRICKLE2, PRKACA, PRKCA, PRKD1, PROCA1, PROS1, PROX1, PRR16, PRR29, PRRT2, PRSS33, PRSS35, PRX, PSKH1, PSMB9, PSORS1C1, PTCH1, PTGFR, PTGIS, PTK2B, PTN, PTP4A3, PTPN14, PTPN9, PTPRCAP, PVRIG, PWWP3B, PXDN, PYROXD2, R3HDM2, RAB11FIP4, RAB27B, RAB42, RAB5B, RABGAP1L, RAI2, RALGPS1, RAMP2, RASA4, RASSF4, RASSF6, RASSF9, RBM43, RBMS3, RBP1, RCAN2, RCAN3, RCOR3, RECK, REEP1, REEP2, RENBP, RHBDF1, RHBDL3, RHOBTB1, RHOJ, RIMS3, RNASE1, RNASE4, RNASEL, RNF112, RNF146, RNF150, RNF182, RNF217, RNF43, RNFT2, ROGDI, ROR1, RORB, RPS6KA2, RRAGC, RSPO3, RTKN2, RTL8B, RTL9, RTN1, RTN2, RUFY3, RUNX1, RUNX2, RUNX3, RWDD2A, S1PR3, SALL4, SAMD14, SAMD9, SAMD9L, SANBR, SAP30L, SAT2, SATB1, SBK1, SCARB2, SCN1B, SCN2A, SCN2B, SCN3A, SDC3, SDK1, SDK2, SEC24D, SECISBP2L, SELENBP1, SELENOP, SELL, SEMA3A, SEMA3C, SEMA3D, SEMA3F, SEMA4B, SEMA6C, SENP7, SEPTIN1, SEPTIN3, SEPTIN4, SEPTIN6, SEPTIN8, SERINC2, SERPINA1, SERPINA3, SERPINB5, SERPINE2, SERPINF1, SERPING1, SESN3, SESTD1, SETBP1, SFXN5, SGCE, SGSM3, SH3BGRL, SH3TC2, SHANK1, SHC2, SHC3, SHISA3, SHISA4, SHROOM2, SIAE, SIDT2, SIL1, SIX5, SLAIN1, SLC12A5, SLC12A6, SLC12A7, SLC14A1, SLC15A3, SLC16A14, SLC16A2, SLC17A5, SLC17A7, SLC22A15, SLC22A17, SLC24A1, SLC25A24, SLC25A42, SLC26A2, SLC26A9, SLC29A4, SLC2A10, SLC2A12, SLC2A14, SLC2A3, SLC35E2B, SLC37A1, SLC40A1, SLC44A1, SLC44A2, SLC44A3, SLC44A5, SLC46A3, SLC4A3, SLC5A9, SLC66A3, SLC67A1, SLC6A16, SLC7A10, SLC8A2, SLCO2A1, SLFN13, SLFN5, SLITRK6, SLN, SMAD6, SMARCA1, SMARCA2, SMIM10L2A, SMIM14, SMPD1, SMPDL3A, SNAI2, SNAP25, SNX16, SNX21, SNX29, SOBP, SOCS2, SORBS2, SORCS1, SORCS2, SORT1, SOS2, SOSTDC1, SOX2, SOX4, SOX5, SOX6, SP8, SPAAR, SPATA6, SPG11, SPINK5, SPOCK3, SPP1, SPSB2, SPSB4, SPTBN4, SPTBN5, SPTLC3, SQOR, SSC4D, SSC5D, SSH3, SSPN, ST3GAL5, STAM2, STARD5, STAT2, STC1, STEAP3, STK32A, STK32B, STON1, STXBP5L, SULF1, SULT1A1, SUMF1, SUOX, SUSD4, SWT1, SYNC, SYNDIG1, SYNE2, SYNGR1, SYNPO, SYT11, SYT2, SYT8, SYTL1, TAB3, TAFA2, TAFA5, TAMALIN, TAS2R20, TAS2R50, TBC1D19, TBC1D2, TBCEL, TBX15, TBX3, TCAF1, TCEA2, TCEAL2, TCEAL3, TCEANC, TCF4, TCIM, TCN1, TCN2, TCP11L2, TDRD6, TDRD7, TEAD2, TECPR2, TENM2, TENM4, TET1, TET2, TGFB1I1, TGFB3, TGM5, THBS3, THNSL2, TIAM2, TIMP2, TJP3, TLCD2, TLE2, TLN2, TLR3, TLR5, TLX2, TMCC2, TMEM100, TMEM106B, TMEM121B, TMEM132E, TMEM144, TMEM151B, TMEM175, TMEM176A, TMEM178B, TMEM200A, TMEM200C, TMEM255A, TMEM255B, TMEM260, TMEM37, TMEM59L, TMEM87B, TMEM8B, TMEM92, TMPRSS2, TMT1A, TNFAIP6, TNFRSF11B, TNFRSF14, TNIK, TNK1, TNRC6C, TNXB, TOM1L2, TOP6BL, TOX, TOX3, TP53I11, TP53INP1, TP53INP2, TP53TG3D, TP73, TPP1, TPPP, TRANK1, TRAPPC6B, TRAPPC9, TRIB2, TRIL, TRIM2, TRIM22, TRIM46, TRIM6, TRIOBP, TRO, TRPC3, TRPM4, TRPS1, TSC22D1, TSHZ1, TSHZ2, TSHZ3, TSPAN2, TSPYL4, TTC13, TTC28, TTC9, TTLL1, TTLL3, TTLL7, TTYH1, TUBA1A, TUBA3E, UACA, UBA7, UBE2H, UGP2, UNC13D, UNC5A, UNC5B, UNC5C, UNC79, UNC80, USH1G, USP13, USP51, UTRN, VAMP1, VANGL2, VAT1L, VCAN, VPS13C, VPS39, VSIG10, VWA5A, VWA5B2, VWF, WASHC3, WBP1L, WDFY3, WDR81, WDTC1, WIPF1, WIPI1, WNT11, WNT5A, WNT5B, WNT6, WSCD2, WWTR1, XKR4, XKR5, XXYLT1, XYLT1, YPEL1, YPEL2, YPEL3, YPEL4, YPEL5, ZBED3, ZBTB4, ZBTB41, ZBTB46, ZC2HC1A, ZC4H2, ZCCHC24, ZDHHC15, ZDHHC2, ZEB2, ZER1, ZFHX3, ZFHX4, ZFYVE1, ZHX2, ZNF117, ZNF185, ZNF254, ZNF280D, ZNF362, ZNF365, ZNF385B, ZNF396, ZNF423, ZNF439, ZNF462, ZNF467, ZNF503, ZNF521, ZNF528, ZNF536, ZNF606, ZNF608, ZNF610, ZNF618, ZNF623, ZNF624, ZNF627, ZNF682, ZNF688, ZNF703, ZNF708, ZNF709, ZNF713, ZNF75D, ZNF792, ZNF821, ZNF827, ZNF836, ZNF860, ZSCAN2, ZSCAN23, ZSCAN30, ZSCAN31, ZSWIM8, ZYG11B
Column: cddis2017345x5.xlsx-Myc_bound_up_48hrs-gene_symbol
Caption: Click here for additional data file

Genes (1169): AATF, ABCA3, ABCB1, ABCC1, ABCC2, ABCC4, ABCC5, ABCF2, ABCG2, ABHD6, ACSL1, ACTBL2, ACTN2, ACTR5, ADAMTS17, ADAMTS8, ADARB1, ADAT2, ADCY8, ADCYAP1R1, ADGRA3, ADGRB1, ADGRE1, ADM, ADPRH, ADRA2C, ADRB2, AFAP1L1, AFG2B, AGAP6, AGPAT5, AHI1, AIRIM, AK4, AKAP1, ALDH1A3, ALG1, ALKBH2, ALOX12B, ALOXE3, ALPK3, ALS2CL, AMER1, ANKEF1, ANKH, ANKRD13B, ANKRD2, ANKRD27, ANKRD34B, ANKRD37, ANKRD39, ANKS6, AP1S3, APLN, ARC, ARFGEF3, ARHGAP20, ARHGAP22, ARHGAP44, ARHGAP6, ARHGDIB, ARHGEF16, ARID3B, ARID5A, ARK2C, ARL14, ARMC3, ARMC6, ARRB1, ARRB2, ARRDC2, ASB13, ASB9, ASIC2, ASPNAT, ATAD3A, ATAD3B, ATF3, ATP10D, ATP1A3, ATP4A, ATP6V1B1, ATP6V1C2, ATP6V1E2, ATXN7L2, AUNIP, AVPI1, AXIN1, B3GALNT1, B4GALT7, BAG1, BATF3, BCCIP, BCL2A1, BCS1L, BDH1, BDKRB1, BEND3, BHLHA15, BIK, BLMH, BMP2, BMP6, BNIP3, BOC, BOP1, BRF1, BRI3BP, BRINP2, BYSL, BZW2, C10orf95, C12orf42, C19orf44, C3orf80, C4orf36, C6orf118, CA12, CA13, CA2, CA8, CACNB4, CAD, CALHM2, CALML4, CAMKK2, CAMKMT, CAMKV, CAPN15, CARMIL2, CARNMT1, CASKIN1, CASQ1, CATSPERQ, CAVIN2, CCDC136, CCDC138, CCDC148, CCDC181, CCDC3, CCDC59, CCDC78, CCDC85C, CCDC86, CCL3, CCNO, CD163L1, CD177, CD1D, CD247, CD3D, CD55, CD83, CDC123, CDC42EP2, CDH22, CDIN1, CDKL1, CDO1, CDX2, CEBPD, CENPP, CENPT, CENPV, CERS1, CFAP157, CFAP263, CFAP45, CFAP58, CFAP97, CGREF1, CHAC2, CHCHD4, CHCHD6, CHCHD7, CHEK2, CHPT1, CHRNA9, CHST4, CINP, CIPC, CISH, CITED1, CLCN2, CLDN1, CLMB, CLMN, CLPB, CLPP, CLUH, CNKSR2, CNNM3, CNTN3, CNTNAP1, COA7, COL13A1, COL17A1, COL19A1, COLGALT2, COQ10A, COQ8A, COX10, CPLX1, CR2, CRACR2A, CRYBG2, CSPG5, CSRP3, CT45A5, CTH, CTRL, CTU1, CTU2, CUBN, CUL1, CUTC, CXCL8, CXCR6, CYB5D1, CYP19A1, CYP1A1, CYP24A1, CYP2U1, CYP7B1, CYTH4, DACH2, DCAF12L1, DCAF4, DCAF4L1, DCC, DCLK3, DCTPP1, DCUN1D5, DDAH1, DDI2, DDIT3, DDN, DDX10, DDX28, DDX31, DDX51, DDX55, DEPDC7, DESI1, DFFB, DGAT2, DGKE, DHCR7, DHODH, DHRS13, DHX33, DHX34, DHX37, DIAPH2, DIMT1, DIRAS2, DKK1, DKK2, DLAT, DLGAP1, DLL3, DMRT1, DNAAF2, DNAAF3, DNAH17, DNAH3, DNAJA3, DNAJC2, DNAJC6, DNPEP, DOC2A, DOCK9, DPF3, DPH1, DRG2, DTWD1, DTX4, DUS2, DUS3L, DUSP2, DUSP9, DYNC2H1, EBF3, EBNA1BP2, ECE2, ECHDC3, ECM2, EDNRA, EEF1E1, EEF2K, EEF2KMT, EFNA5, EGLN3, EIF1AX, EIF3J, ELOA, ELOF1, ELOVL6, ELP2, ENAM, ENKD1, ENTPD1, ENTR1, EPB41L4B, EPCAM, EPHA8, ERBB4, ERC2, EREG, ERG, ERICH1, ERVMER34-1, ESPNL, ESRRA, ESRRB, ETV4, EXOSC4, EXOSC5, EXOSC7, EXPH5, F12, FABP5, FAM107B, FAM117B, FAM124A, FAM184A, FAM185A, FAM216A, FAM234B, FAM241A, FAM53B, FAM81A, FAM86B1, FARSA, FASTKD3, FASTKD4, FBXL22, FBXO31, FBXO41, FBXO45, FBXW9, FCRLB, FEM1A, FERMT1, FEZ1, FGF21, FHIP1A, FKBP5, FLVCR1, FNDC8, FOXA3, FRAT2, FRMD3, FSAF1, FTCD, FUT1, FXN, FYCO1, FZD4, FZD5, FZD8, G0S2, GABRA2, GABRA5, GABRB2, GALNT14, GALNT18, GAP43, GAPDHS, GAR1, GAREM2, GARNL3, GCAT, GCDH, GCFC2, GCH1, GCNA, GDF15, GEMIN4, GEMIN5, GEMIN7, GFM1, GFOD1, GJB3, GLOD4, GLRX2, GLT1D1, GLYATL1, GMDS, GNB1L, GNPDA1, GNPNAT1, GOLGA8A, GPATCH4, GPD1L, GPR12, GPR156, GPR157, GPR27, GPR3, GPR37, GPR45, GPR63, GPR85, GPRC5B, GRB14, GRIA4, GRIP2, GRPEL1, GRWD1, GSG1, GTPBP3, GTPBP4, GUCA1B, GYG1, H2BC1, HAGHL, HCCS, HDHD5, HEATR1, HES7, HIP1R, HK2, HKDC1, HLF, HMGCS1, HOMER1, HOXA3, HOXC8, HPCAL1, HPCAL4, HRG, HRNR, HSPA12A, HSPA12B, HSPA6, HSPB3, HSPBAP1, HTR3A, HYAL3, ICOSLG, IDH3A, IFRD2, IFT56, IFT57, IGDCC3, IGHMBP2, IGSF9, IL12A, IL17D, IL18R1, IL24, IL32, IL34, IL6R, IMMP2L, IMP4, IMPDH1, INHBE, INO80C, INPP5D, INSC, IPPK, IRF8, IRX6, ISCA1, ISG20, ISM2, ITGAM, ITPR1, ITPRIPL2, IVL, JAKMIP1, JMY, JPH1, KAT2A, KATNB1, KATNBL1, KAZN, KBTBD11, KBTBD6, KBTBD8, KCNA3, KCNA4, KCNAB2, KCNC1, KCNC3, KCNC4, KCNF1, KCNG3, KCNK2, KCNK3, KCNK5, KCNQ2, KCNQ3, KCNQ5, KCNT1, KCNV1, KCTD12, KCTD8, KDM2B, KHK, KIF1A, KIF9, KLF15, KLF16, KLHL18, KLHL21, KLHL31, KLHL8, KRI1, KRT34, KRTAP2-3, L3HYPDH, LAD1, LAMC3, LARP4, LCT, LDB2, LDLRAD3, LETM1, LGI2, LHFPL3, LIN28B, LINGO1, LINGO2, LONP1, LPIN2, LPL, LPO, LRFN1, LRRC38, LRRC8D, LRRC8E, LRRK1, LRRN4, LSM10, LSMEM2, LTBR, LY6K, LYAR, LYN, LYSMD2, MACIR, MACROD1, MAK16, MANEAL, MAOA, MAP2K3, MAP3K5, MAP6D1, MARCO, MARS2, MATK, MBLAC2, MCAT, MCIDAS, MCOLN2, MCRIP2, MDN1, MEN1, METTL8, MIPEP, MIX23, MLC1, MLF1, MLKL, MLLT1, MMP17, MOB3B, MOB3C, MOK, MON1A, MPI, MPP3, MPV17L2, MRAS, MRM1, MRM3, MRPL2, MRPL34, MRPL4, MRPS12, MRPS17, MRPS2, MRPS25, MRPS26, MRPS6, MRRF, MRTO4, MSTO1, MSX1, MTARC1, MTFMT, MTFR1, MTIF2, MTLN, MTRR, MTSS1, MTSS2, MYBBP1A, MYH15, MYO1E, MYO1G, MYO7B, MYPN, MYRIP, N4BP3, NAA25, NAF1, NALF2, NAMPT, NANS, NAT10, NBEAL2, NCBP2AS2, NCDN, NCLN, NCR3LG1, NDUFAF2, NDUFAF4, NECTIN4, NELFA, NELL2, NETO1, NEURL1, NEURL4, NFKB2, NIP7, NIPAL4, NKD2, NKX2-5, NLE1, NLRC5, NOAZFP, NOB1, NOC3L, NOC4L, NOL6, NOL8, NOLC1, NOM1, NOP14, NOP16, NOP2, NOPCHAP1, NOS2, NOS3, NOXO1, NPPB, NR0B1, NR1D1, NR1I2, NR1I3, NR5A2, NSMF, NSUN5, NT5C3A, NT5M, NTHL1, NTRK2, NUDCD1, NUDT19, NUFIP1, NUP62CL, NXT1, OLIG2, OLR1, OPRL1, OSBPL6, OTUD6B, OXCT1, OXNAD1, OXSM, P2RX5, P2RY1, PACRGL, PALB2, PALD1, PAQR5, PAQR7, PAX9, PCDH8, PCID2, PCOLCE2, PCSK6, PDCD11, PDCD2, PDCD2L, PDE1B, PDE3B, PDE4D, PDGFD, PDIA5, PDK1, PDP2, PDSS1, PDXP, PDZRN3, PEG3, PEX11A, PEX5, PFAS, PGAP4, PHKA1, PHLDA2, PHLPP1, PICK1, PIGL, PINX1, PISD, PITPNC1, PITX1, PKP3, PLA2G12A, PLA2G4A, PLAAT1, PLB1, PLCL2, PLEKHA1, PLEKHB2, PLEKHG4, PLK3, PLPP7, PLS1, PM20D2, PMPCA, PNO1, PNP, PNPLA7, PNPT1, PODXL2, POLG2, POLR1B, POLR1C, POLR1F, POLR1G, POLR2H, POLR3G, POLR3K, POLRMT, PPAN, PPARG, PPARGC1B, PPAT, PPFIA2, PPID, PPIF, PPL, PPM1J, PPP1R14C, PPP1R16B, PPP1R1C, PRADC1, PRELID3A, PREX2, PRICKLE3, PRKAR2B, PRMT2IP, PRMT5, PROSER2, PRPF19, PRPF4, PRR5, PRRT4, PRRX1, PRRX2, PRTG, PRUNE2, PSD4, PSG4, PSG9, PSMB10, PSMG1, PSMG4, PTCD2, PTCD3, PTDSS1, PTDSS2, PTGDR2, PTGS1, PTPN22, PTPRR, PTPRU, PTRH2, PTX3, PUM3, PUS1, PUS7, PVR, PWP1, PWP2, PWWP2B, PXK, PYGL, QDPR, QRFPR, QSOX2, RAB20, RAB38, RAB39B, RAB3A, RAB3IL1, RAP1GAP2, RAPGEF5, RASD2, RASGRP2, RASL10B, RASL11A, RBFOX3, RBM18, RBM28, RDH13, RELB, RELL2, RELT, REXO4, RFESD, RGS14, RGS16, RGS2, RGS20, RGS7, RGS9, RGS9BP, RHBDF2, RHOF, RHOV, RHPN2, RIMS4, RIN1, RINL, RIOK1, RIOX2, RIPPLY2, RITA1, RLIG1, RNASEH1, RNF126, RNF138, RNF149, ROR2, ROS1, RP9, RPA4, RPF2, RPIA, RPP38, RPP40, RPRML, RPTOR, RPUSD1, RPUSD2, RPUSD4, RRAD, RRP1, RRP12, RRP15, RRP1B, RRP8, RRP9, RSPO4, RTN4RL1, RUVBL1, RXYLT1, RYR2, SACK1B, SACK1G, SAMD5, SCARB1, SCARF2, SCEL, SCIN, SCN4A, SCO1, SCO2, SCRT1, SDHAF1, SDHAF3, SEMA3G, SEMA5A, SERINC5, SERPINB7, SESN2, SETD6, SFRP1, SFXN4, SGTA, SH2B2, SH3BGRL2, SH3GL3, SH3RF3, SHANK3, SHQ1, SHROOM1, SIK1, SINHCAF, SIX2, SLA, SLC16A1, SLC16A10, SLC16A6, SLC16A7, SLC19A1, SLC19A2, SLC1A6, SLC24A4, SLC25A15, SLC25A19, SLC25A22, SLC25A32, SLC25A33, SLC25A4, SLC27A2, SLC27A4, SLC27A5, SLC29A1, SLC29A2, SLC29A3, SLC30A3, SLC35C1, SLC35E4, SLC35G1, SLC38A4, SLC39A4, SLC39A6, SLC43A2, SLC43A3, SLC46A1, SLC47A1, SLC5A10, SLC5A4, SLC5A6, SLC6A11, SLC6A15, SLC6A8, SLC7A2, SLC7A6, SLC8A1, SLC9B2, SLCO4A1, SLCO5A1, SLITRK4, SLX9, SMKR1, SMN2, SMPD2, SNAPC4, SNCB, SOAT2, SORD, SOWAHC, SPACDR, SPATA13, SPHK1, SPNS2, SPOUT1, SPR, SPTBN2, SPX, SRPRB, SSUH2, ST3GAL4, ST6GALNAC2, STARD9, STBD1, STC2, STEAP1, STK10, STK26, STK31, STOM, STX1A, STYX, SUGCT, SUPV3L1, SURF2, SYBU, SYNGR2, SYPL2, SYT12, SYT13, SYT16, SYT7, SYTL3, TAF4B, TAL1, TARBP1, TARS3, TATDN2, TBC1D14, TBC1D24, TBC1D30, TBC1D4, TBC1D8, TCEA3, TCF15, TCOF1, TEAD4, TEDC2, TERT, TEX19, TEX2, TFAP4, TFB2M, TFEC, TFR2, TFRC, TGM4, THEM4, THOP1, THSD1, THSD4, THSD7B, TICAM1, TIGD4, TIMCC, TIMM21, TIMM44, TIMM8A, TIPIN, TLCD3A, TLL2, TMEM158, TMEM161A, TMEM177, TMEM184A, TMEM201, TMEM243, TMEM33, TMEM38A, TMEM38B, TMEM51, TMEM52, TMEM63C, TMEM64, TMEM70, TNF, TNFRSF8, TOMM40L, TOP1MT, TPD52, TPD52L1, TRABD, TRAF1, TRAF3, TRIAP1, TRIB1, TRIB3, TRIM14, TRIM35, TRIM36, TRIM47, TRIM54, TRIM58, TRIM9, TRIT1, TRMT44, TRMT6, TRMT61A, TRMU, TRNT1, TRPA1, TRPV2, TSEN2, TSEN54, TSHR, TSPAN33, TSPAN4, TSPAN7, TSPO, TSR1, TTC27, TTLL12, TTLL4, TTYH2, TUB, TUBAL3, TUBGCP4, TUNAR, TWIST2, TXLNG, TXNIP, TYSND1, TYW1B, UAP1, UBALD1, UBE3D, UBIAD1, UCK2, UGT8, ULBP3, UMPS, UQCC1, UQCC6, URB1, URB2, USP36, UTP15, UTP20, UTP3, UTP4, VAV1, VEGFA, VPS13A, VSTM1, WDCP, WDR12, WDR3, WDR35, WDR36, WDR4, WDR74, WNK2, WNT10B, WNT7A, WSCD1, WT1, WWC1, XIRP1, XIRP2, XK, XPO5, XPO6, YARS2, YDJC, YRDC, ZBED2, ZC3H12C, ZC3H8, ZDHHC23, ZDHHC9, ZFP82, ZFYVE27, ZMPSTE24, ZMYND19, ZNF114, ZNF165, ZNF239, ZNF283, ZNF284, ZNF296, ZNF30, ZNF324B, ZNF343, ZNF37A, ZNF404, ZNF485, ZNF512B, ZNF550, ZNF566, ZNF57, ZNF582, ZNF583, ZNF584, ZNF589, ZNF593, ZNF598, ZNF607, ZNF614, ZNF692, ZNF695, ZNF704, ZNF74, ZNF749, ZNF835, ZNF883, ZNHIT6, ZPR1
Column: cddis2017345x5.xlsx-Myc_bound_down_48hrs-gene_symbol
Caption: Click here for additional data file

Genes (918): ABAT, ABCA1, ABCA3, ABCB1, ABCC3, ABCD1, ABCG1, ABCG2, ABLIM3, ABR, ACAN, ACBD7, ACKR3, ACSF2, ACSL1, ACVR2B, ADAM12, ADAMTS1, ADAMTS10, ADAMTS15, ADAMTS8, ADAP1, ADARB1, ADCYAP1R1, ADGRB1, ADGRG1, ADGRL4, ADORA1, ADPRH, ADRA2C, AFAP1L1, AGAP2, AGO4, AHNAK2, AK4, ALDH6A1, ALOXE3, ALPK1, ANG, ANKEF1, ANKH, ANKRD34A, ANKS6, APAF1, APBA1, APH1B, APOL6, ARFGAP3, ARFGEF3, ARHGAP22, ARHGAP31, ARHGAP6, ARHGEF10L, ARHGEF40, ARL4C, ARRB1, ARRDC3, ARSA, ARSI, ASB13, ASPNAT, ATF3, ATL1, ATOSB, ATP10D, ATP1A3, ATP2B4, ATP6V1E2, ATP8A2, AUTS2, B3GALNT1, B3GNT3, BAMBI, BATF3, BEAN1, BMF, BMP2, BMP6, BMPR2, BNIP3L, BOC, BTBD2, C10orf95, C14orf132, C1QTNF6, C1R, C4orf33, CA12, CA2, CA8, CABP7, CACFD1, CACNA1H, CACNB4, CADM3, CALCOCO1, CALHM5, CALML4, CAMK2N1, CAMKK2, CAMKMT, CAMKV, CAPN5, CAPSL, CARD11, CARD6, CARNMT1, CASKIN1, CASTOR1, CAVIN2, CBLB, CBLN3, CC2D2A, CCBE1, CCDC136, CCDC181, CCDC3, CCDC69, CCDC80, CCDC86, CCDC9B, CCIN, CCN2, CCN4, CCNG2, CD180, CD1D, CD37, CD82, CD99L2, CDH11, CDH12, CDIN1, CDKL1, CDO1, CDSN, CENPP, CEP295NL, CERS1, CFAP263, CFAP58, CFAP97, CGREF1, CHPT1, CHRD, CHST1, CITED1, CLCF1, CLCN2, CLDN4, CLIP3, CLMN, CMKLR2, CNIH3, CNKSR2, CNNM3, CNTNAP1, COL11A1, COL1A1, COL22A1, COL4A4, COL4A5, COL5A1, COL6A2, COL6A3, COLGALT2, CORO2B, CPEB4, CPLX1, CPS1, CR2, CRACDL, CRACR2A, CREB3L1, CRIP2, CSGALNACT1, CSMD2, CSPG4, CSPG5, CTH, CTRL, CTU1, CX3CL1, CXCL14, CXCL8, CXCR6, CYB5D1, CYP26B1, CYP7B1, CYTH2, CYYR1, DCAF4L1, DCC, DCHS1, DDAH2, DDI2, DDN, DDX28, DDX60, DEPDC7, DEPP1, DESI1, DGAT2, DGKA, DHODH, DHX33, DHX37, DIAPH2, DISP2, DIXDC1, DLEU7, DLG2, DLGAP1, DMRT1, DNAAF9, DNAH5, DNAJA4, DNAJC22, DNAJC28, DNAJC6, DNASE2, DOC2A, DOCK9, DPYSL5, DRD1, DTWD1, DTX1, DTX4, DUS2, DUSP2, DUSP9, DYNC2H1, DYSF, EBF1, EBF3, ECE2, ECHDC3, ECM1, EDN2, EDNRA, EEF2K, EFEMP2, EFNA2, EFNB3, EFR3B, EHD2, ELFN1, ENTPD1, EPCAM, EPHA4, EPHA8, EPHB2, EPHB3, EPHB6, EPPK1, EPS8L2, ERG, ERICH1, ERV3-1, ERVMER34-1, ESRRB, ETV6, EVI5L, EVL, EYA1, F12, FAM117B, FAM124A, FAM149A, FAM171A2, FAM20C, FAM216A, FAM53B, FAM78B, FAM81A, FAM86B1, FAP, FBLIM1, FBN1, FBXL16, FBXL7, FBXL8, FBXO32, FBXO41, FBXW9, FCGRT, FERMT1, FEZ1, FGF11, FHOD3, FKBP5, FLG, FLVCR1, FMNL1, FOXF1, FOXP1, FOXS1, FRAT2, FRMD5, FRMPD4, FUT1, FXYD6, FYCO1, FZD2, FZD4, FZD5, FZD8, G0S2, GABRA5, GABRB2, GALNT15, GALNT18, GALNT6, GARNL3, GCH1, GCNA, GFOD1, GLI1, GLRX2, GNG2, GOLGA8A, GPC2, GPC4, GPCPD1, GPD1L, GPER1, GPM6B, GPR12, GPR153, GPR157, GPR161, GPR162, GPR173, GPR3, GPR45, GPR63, GPRC5B, GPRC5C, GPSM3, GRAMD4, GRB14, GREB1, GRIP2, GSN, GYG1, HAGHL, HBP1, HDAC11, HECW2, HELZ2, HEPH, HES1, HK2, HMCN1, HNMT, HOMER1, HOXB6, HOXC11, HOXC6, HR, HRCT1, HRNR, HSD17B14, HSPA6, HTR3A, HYAL3, IFI44, IFIH1, IFIT1, IGDCC3, IGF2BP1, IGFBP5, IGFBP7, IGLON5, IGSF9, IL11, IL17RC, IL22RA1, IL2RB, IMMP2L, INSYN2B, INTS6L, IRF2, IRF8, ISM2, ITGB3, ITGB8, ITM2C, ITPR1, JMY, JPH3, JUP, KALRN, KAT2B, KAZN, KBTBD8, KCNA3, KCNA6, KCNC4, KCND3, KCNG3, KCNH5, KCNMA1, KCNQ2, KCNQ5, KCNV1, KCTD12, KCTD8, KDM2B, KIAA1549L, KIAA1755, KIF1A, KIF5A, KIF9, KIFC2, KLF12, KLF13, KLHDC8A, KLHL22, KRABD2, KRT14, KRT16, L1CAM, LAMC3, LAT, LBH, LCTL, LDB2, LDLRAD3, LDLRAD4, LEF1, LGI2, LHX1, LIF, LIN28B, LINGO1, LINGO2, LMCD1, LNP1, LOXL1, LOXL2, LOXL4, LPAR5, LPL, LRFN1, LRP1, LRP10, LRRC17, LRRC4B, LRRC7, LRRC8D, LRRK1, LRRK2, LRRN1, LRRN4, LRSAM1, LTBP1, LTBP2, LYSMD2, LZTS1, MACIR, MACROH2A2, MAF, MAML2, MAN2B2, MAP3K5, MAP3K7CL, MAP6D1, MARS2, MATCAP2, MATK, MATN2, MBD5, MBLAC2, MCAT, MCIDAS, MCOLN2, MDN1, MEF2C, MFSD1, MGAT5B, MIPEP, MLKL, MMP14, MMP17, MMP19, MMP9, MN1, MOB3B, MOK, MON1A, MRAS, MRC2, MRO, MTARC1, MTFMT, MTURN, MUC15, MXD4, MYCL, MYOCD, MYOM3, MYPN, NAGK, NAV2, NBEAL2, NCAM1, NCOA1, NCR3LG1, NEK3, NELL2, NETO1, NFATC2, NFATC4, NIPAL3, NIPAL4, NKX3-1, NKX3-2, NLGN2, NLRC5, NOC4L, NOS2, NPL, NPTXR, NR0B1, NR3C2, NRP1, NSG1, NSMF, NT5C3A, NT5M, NTRK2, NYNRIN, OAS3, OBSCN, OLFML2A, OLIG2, OPTN, ORAI3, OSBPL1A, OSBPL5, OXGR1, PAK3, PALD1, PALM, PAQR8, PARP10, PARP14, PARP9, PARVG, PAX7, PBX1, PBXIP1, PCDHA11, PCDHB10, PCDHB11, PCDHB12, PCDHB13, PCDHB14, PCDHB16, PCDHB5, PCDHB8, PCDHGB2, PDCD4, PDE1B, PDE3B, PDE4D, PDGFB, PDGFD, PDGFRA, PDGFRB, PDIA5, PDK1, PDK2, PDP2, PDZD2, PDZRN3, PEG3, PEX11A, PGAP4, PGPEP1, PHF11, PHKA1, PHLDA1, PHLPP1, PHOSPHO1, PHOSPHO2, PICK1, PIERCE1, PIEZO2, PIGL, PIK3IP1, PINK1, PITPNC1, PITX1, PKP3, PLA2G12A, PLA2G4A, PLCB2, PLCD1, PLD1, PLEKHA4, PLEKHB1, PLEKHG1, PLEKHG2, PLK3, PLXNA2, PLXNA4, PLXNB3, PMEPA1, PNPLA8, PNRC1, PODXL2, POLD4, POLG2, POLR3G, PPARG, PPARGC1B, PPM1J, PPP1R14C, PPP1R16B, PPP2R5B, PRDM1, PREX2, PRICKLE2, PRKACA, PRR5, PRR7, PRRT2, PRRX1, PRSS35, PRUNE2, PRX, PSD4, PSMG1, PSORS1C1, PTGFR, PTGS1, PTPN13, PTPRR, PTPRU, PXDN, PXK, PYROXD2, QDPR, QRFPR, RAB20, RAB38, RAC2, RAPGEF5, RASD2, RASGRP1, RASL10B, RASL11A, RASSF4, RBFOX3, RBM28, RBM43, RBMS2, RBP4, RCAN2, RCAN3, RECK, RGS14, RGS16, RGS9BP, RIMS3, RINL, RNASE4, RNASET2, RNF149, RPIA, RPRML, RRP12, RTN2, RTN4RL1, RUNX2, RUNX3, RXYLT1, SAMD12, SAMD5, SAMD9, SAMD9L, SANBR, SCARF2, SCG5, SCIN, SDC3, SDK1, SDK2, SEMA3A, SEMA3C, SEMA3G, SEMA5A, SENP7, SEPTIN1, SEPTIN8, SERINC2, SERINC5, SERPINA1, SERPING1, SESN3, SEZ6L2, SFRP1, SH2B2, SH3BGRL, SH3BGRL2, SH3BP2, SH3GL3, SHANK1, SHC2, SHISA4, SHROOM1, SIK1, SIPA1L3, SIX2, SIX5, SLC16A10, SLC16A2, SLC19A2, SLC1A6, SLC23A2, SLC24A4, SLC25A19, SLC25A22, SLC25A33, SLC25A42, SLC27A2, SLC27A5, SLC29A2, SLC29A4, SLC2A12, SLC35E2B, SLC39A4, SLC39A6, SLC43A1, SLC43A2, SLC44A1, SLC44A2, SLC46A1, SLC46A3, SLC6A11, SLC6A15, SLC6A16, SLC6A8, SLC7A2, SLC8A2, SLC9B2, SLCO2A1, SLCO4A1, SLCO5A1, SLFN5, SLIT3, SLITRK4, SMARCA1, SMIM14, SMPD1, SNAI2, SORD, SORT1, SOX2, SOX4, SOX5, SOX6, SOX9, SPATA13, SPHK1, SPRED3, SPSB2, SPSB4, SPTBN5, SPTLC3, SSC4D, ST3GAL4, ST3GAL5, STARD9, STC1, STEAP1, STOM, STON1, STYX, SUGCT, SWT1, SYBU, SYNC, SYNE2, SYNPO, SYPL2, SYT12, SYT7, SYTL1, SYTL2, TAF4B, TAL1, TARBP1, TBC1D2, TBC1D30, TBC1D4, TCN2, TEAD2, TENM2, TESC, TGFB1I1, TGM2, THBS3, THEM4, THSD4, THSD7B, TIGD4, TIMP2, TIPE1, TLCD2, TLR3, TLX2, TMEM100, TMEM158, TMEM178B, TMEM200A, TMEM200C, TMEM255B, TMEM33, TMEM37, TMEM38A, TMEM52, TMEM63C, TMEM64, TMEM87B, TMEM92, TNFAIP2, TNFAIP6, TNFRSF14, TNFRSF8, TNFSF15, TNK1, TNK2, TNS2, TP53I11, TP53INP1, TP73, TPD52L1, TPPP, TRANK1, TRIB1, TRIB3, TRIL, TRIM14, TRIM6, TRIML2, TRPA1, TSHZ2, TSHZ3, TSPAN2, TSPAN33, TSPAN7, TTLL7, TTYH1, TTYH2, TTYH3, TUB, TWIST2, TXLNG, TXNIP, TYSND1, TYW1B, UBA7, UBALD1, UNC13D, UNC5D, USH1G, USP36, VASH2, VAT1L, VAV1, VPS13A, VSIG10, VWA5B2, WDR35, WNK2, WNT10B, WNT5B, WSCD1, WT1, XYLT1, YPEL1, YPEL2, YPEL3, YPEL5, ZBTB46, ZBTB47, ZC3H12C, ZCCHC24, ZDHHC23, ZDHHC9, ZFP30, ZFYVE1, ZHX2, ZMIZ1, ZNF165, ZNF185, ZNF30, ZNF324B, ZNF362, ZNF420, ZNF446, ZNF467, ZNF503, ZNF540, ZNF550, ZNF566, ZNF583, ZNF584, ZNF589, ZNF607, ZNF608, ZNF704, ZNF835, ZNF860, ZNF883
Column: cddis2017345x4.xlsx-siCtrl_OHT_24h-gene_symbol
Caption: Click here for additional data file

Paper: PMC5550886 (part 1 of 3)
